Source: Rummagene, which extracts columns of genes from supplementary tables. Genes are given as human symbols even where the study used another organism, and not in the table's order.

Genes (1275): GNB2, CALR, RPN1, PSMA3, DOCK2, HSP90AB1, ATP6V0D1, THOC6, RPL23A, IDH2, NUP93, IQGAP1, VDAC2, TAOK3, RPN2, DLST, LGALS9, SRP68, SNW1, FAM162A, TMOD2, SSBP1, CALCOCO2, LARP1, S100A7, SNU13, PTBP1, ZNF300, CSE1L, CCAR1, HERC6, ARFGEF2, HPX, EIF3E, PSMA1, EIF3L, MAP4K4, EHD4, CASP1, PTPN7, SMCHD1, RRAS2, LRRFIP2, SYTL5, PCBP3, MRE11, HNRNPUL1, HNRNPD, FMR1, PDCD6IP, VPS4B, ELAVL1, MCM5, KPNB1, RPA1, ARHGAP9, VTN, DSP, CORO2A, CHMP2A, OXSR1, MYH10, HNRNPK, DGKA, RPLP0, PRPF6, PRDX2, C3, PSTPIP1, SCAMP2, SRSF1, CCNY, FKBP8, H2AC21, MSH2, EIF3A, HSPA4, FLNA, GIMAP7, RBMX, HNRNPH1, EIF3I, ETFA, ATM, AZGP1, LCP2, RPL36AL, NPM1, ATP5F1B, KHDRBS1, FAM120A, IQGAP2, CAD, RPS15A, LRCH4, FERMT3, PDK1, PITHD1, MYO9B, PDIA5, GRAP2, VPS35, YBX1, AP1M1, PARP14, XPO7, MYBBP1A, RBMXL1, TCOF1, PLG, DENND1C, ENO1, DOCK10, PRPSAP2, SRSF9, ATP5PD, TKT, RPL21, PABPN1, TUBB4A, USP47, PRKACA, LMNA, ANXA11, FYN, LMNB2, CASP14, HNRNPR, IMMT, DARS1, CDC37, RPS28, STAT1, PSMD6, PSMA5, GLIPR2, PDIA3, SEC13, GIMAP1-GIMAP5, RPL13, PRPF8, SNTB1, SYNM, ACAP1, BST2, RPS2, MYL12A, DNM2, PGAM5, RPRD1B, PARP4, SIPA1L1, DDX41, EFTUD2, HLA-A, SP100, CYTIP, PRDX3, STIP1, EIF3B, RALY, SEC23A, BZW1, PARP9, RPL24, INPP4A, LASP1, SKIC3, AIP, DRG1, RPL7A, AHNAK, MYADM, HNRNPA1, TUFM, STAT5B, PPP1R12B, RPL12, NCKIPSD, ILF3, PIP, ACTBL2, GBP1, PRKCQ, RUNX1, KARS1, SLC25A6, RPL13A, DYNC1H1, PAK2, XPO1, DDOST, RPL28, PHF20, IDH3G, RPL14, DLAT, ARHGEF2, AASDHPPT, AAK1, GAPDH, DNAJC9, LUZP1, CDKN2AIP, FGD3, NHP2, RPL30, NOP56, AIFM1, MOGS, MYO6, HMGB2, SMU1, NUP205, AP3S1, BUB3, GSTK1, HUWE1, PCK2, GBP5, GANAB, HNRNPM, PPIA, SEPTIN7, XRN2, RHOT2, NUDT21, BAG2, CSTB, YWHAQ, HSPD1, RO60, MPG, CAPG, PRKCH, NUP43, PRKAR1A, RDH13, CHCHD3, AP2A1, PRPF31, ATP5MK, RAP1A, OPTN, DSC1, RPS8, RUVBL2, WDR1, MAGOH, ADD3, WDR77, PPP6R1, GALK1, GNAI2, UQCRC2, TARS1, MACROH2A1, ACTN4, PSMC3, ARRB2, DCTN1, FMNL1, CS, IL16, BCL11B, EVL, SEPTIN9, MYO5A, HMGCL, DDX1, HP, WDR11, PRKAR2A, ATP5PO, CCDC69, HNRNPF, SNRPD1, ARHGAP30, HSP90B1, SSR1, ERH, TRAF1, SLFN5, VPS26B, HADHB, ATP5F1A, TMPO, FAU, NUP88, TAF15, RPL17, CAND1, FIP1L1, GSTM4, COPB2, TADA2B, TRA2B, HNRNPL, EEF1G, TGM3, POLDIP3, PURB, MCCC2, H2AC6, HSPA1B, SETD1B, CORO1C, YWHAG, ACADM, DCK, SRP14, LEF1, RELA, SKAP1, DNAJA2, ACO2, LRCH3, NAP1L4, SRPRB, ADH5, CALML5, RBBP7, SRP72, GNG2, DDX19B, RPL10, SERPINA1, NFATC2, PSMD5, RCC2, DIAPH1, OSTC, NUP54, APOBEC3C, SDHB, MAP2K3, EMD, PANK4, MCM3, ATAD3A, PIK3R1, USP14, NUCLEOLIN, ACTR1A, RANBP1, SERBP1, SKP1, HLA-E, NDUFS3, CMPK1, EIF1AX, SPTAN1, TAP2, NUMA1, GSPT1, KHSRP, MNMIP1, MCTS1, AIMP1, POLR2B, ARHGAP4, USP5, EML3, MMP25, RBPJ, JAK3, GSTO1, STAT3, H1-3, SF3B1, MCM6, ARG1, SH2D1A, GIMAP8, CD4, PHKA2, CNP, UBLCP1, SRM, COPB1, IGLL5, PDLIM2, PDS5A, DCPS, YLPM1, UBE2L3, DDX27, SND1, EIF3M, SKIC2, TLN1, PABPC1, CPOX, NDUFA10, FLNC, CORO7, ACADSB, H2AZ2, HADHA, NDUFAF4, PIK3C2G, USO1, UPP1, ACTN1, CP, BACC1, ABCE1, SNX20, LPXN, RHOA, HLA-B, PSMA6, MYO3B, RBBP4, CCT6B, COPS8, ECHS1, NCCRP1, SYNCRIP, PHB1, LSM3, PRPF19, ELMO1, PFKM, SPTBN1, KCNAB2, PRKACB, AFG3L2, NUP98, NUP210, ATP5PB, UFL1, PSMC1, PPIB, COTL1, SERPINB6, HMGB1, TOR1AIP1, RPL38, TNPO1, ACIN1, RAN, DPYSL2, EIF2S3, FRYL, ME2, SPRR2D, U2AF2, ANXA1, SOS1, SDHA, PPP1R10, ITIH3, MT-CO2, AP1B1, AP2B1, RPL6, RPS6, PSMD7, DDX39B, TRA2A, PLEC, ILK, CPSF1, PFN1, SUCLG1, MPRIP, RAB8A, MICOS13, GSDMD, CHD4, NFKB2, DDB1, STK10, OLA1, THOC1, ATIC, PSMC4, MDH2, NSF, CYTH1, RANGAP1, NXF1, SEC31A, DNPEP, VAV1, ESYT2, OTUB1, RBM18, POTEJ, SEPTIN1, PDHB, RPL15, ARHGEF11, NEK9, MAPT, SERPINB1, SUCLG2, CPSF6, SERPINA7, SF3A1, SUN2, PTPN6, MTX2, PRDX1, HCFC1, GMIP, POSTN, DDX21, SART3, ABI1, XRCC5, CCT4, EIF2S2, MIDEAS, STK4, ACOT7, GARS1, NUP133, IKZF3, CSNK2A1, CYRIB, TGM1, PPP1R18, POTEF, SF1, CAP1, DBNL, DHX15, ATAD3B, ISG15, GRAP, MYO1E, FN3KRP, EEF2, RAB11A, JUP, AARS1, ANP32B, IK, ATP1A1, PSME1, ANO7, SBF1, ALDOC, CAT, RFTN1, GC, CNBP, RPL31, HSPH1, YWHAE, CHIC2, FARSB, MTA2, SRP54, UBE2I, DLD, SNRPD3, DTX3L, RAP1B, SEC24C, FGB, PRPSAP1, IFITM2, ARCN1, GSTP1, SERPINA3, ALDH9A1, SASH3, GIT2, SAMHD1, MYO1G, UNC45A, SERPINF1, INF2, KPLCE, GIMAP4, MRPS27, CDC42, SAR1B, MECP2, ACLY, RPL3, CNOT1, MAPK3, EIF3D, ACTR1B, MYO18A, AFG2A, HAL, PHB2, PTK2B, PPP2R2A, RPS27, PML, ADD2, MAP4, PARP1, EIF3CL, HIRA, H2BC18, LSP1, RPL35A, RPL9, TAGLN2, PSME2, ITGB7, DAZAP1, GNB1, MIF, MYH11, FUS, TMOD3, LDHA, RAC2, PABPC4, RPS23, NT5E, FARSA, AHSG, LARS1, RECQL, LMNB1, RAB7A, MAP2K1, PDP1, CRLF3, NOSIP, ADAP1, DDX6, SMARCC2, BDH1, NDE1, DDX3X, MATR3, GSR, POTEI, GART, EFHD2, ANKRD26, VDAC3, RPL23, ITPKB, CD38, HCLS1, SNRPB, ABCF1, ANKRD13A, TUBA4A, ATP5MF-PTCD1, MTCH2, GZMA, HDAC1, PRKRA, DPP4, APBB1IP, SMC1A, PA2G4, ARF3, AIMP2, CTBP1, SH3BGRL3, CUX1, DOK2, TES, SRSF7, COPA, HDHD2, USP9X, PAFAH1B1, TRIM26, UPF2, RPL10A, LSM14A, PTGES3, RANBP2, ACOT9, SVIL, LCK, TTLL12, FRY, DAPK3, DDX60, KIF5B, STT3A, NEK7, RPS27L, TECR, PCNA, PKM, CAPNS1, PHF6, METAP1, IPO4, HP1BP3, CSNK1A1, NUP85, CAPN2, C1QBP, GMFG, DNAJB1, SERPINB9, RPL19, MTHFD1, H1-5, THOC5, STRAP, IKZF1, DEK, CBFB, CPNE3, LRRFIP1, SAMM50, RPS4Y1, AP3B1, SPRR1B, TRIM21, SIRPG, BAG6, HRNR, NOP58, VASP, LCP1, RPL36, SAP18, RPS18, TRAP1, CAMK2G, CCT8, RBM39, S100A8, ANKRD44, DDX39A, SMC3, G6PD, TUBB4B, TPM3, PRKCA, CD48, MAP4K1, MAGT1, OSTF1, RPLP2, YWHAB, FBXW11, MACF1, EEF1A1, MITF, PRNP, HNRNPA0, H2BC21, KIFC3, RAB1A, OGDH, EIF2AK2, GNAI3, MAPRE2, NACA, ATP5F1C, LGALS8, PSD4, STK38, ARAP1, SLC16A3, EIF4A2, RBM25, RUNX3, CD55, MSN, OAS2, NAMPT, ITIH2, GPSM3, ALB, EWSR1, SYNE2, RPS27A, RCSD1, PSMD4, SERPINB3, CCT5, ANKRD35, CCT6A, H1-10, BABAM2, EEF1D, TSG101, SF3A3, THEMIS2, DDX3Y, PBXIP1, BTN3A2, TBC1D10C, EZR, DNAJB4, DCD, EIF5B, PFKL, SERPINC1, COPS2, DCXR, ZC3H11A, THOC2, HNRNPA3, RPLP1, RPS25, ISG20, PHACTR1, CAPZA2, FLII, SUPT16H, HYOU1, CSK, DSC3, SLC2A1, SLC25A1, HSD17B10, RPL29, RPS5, CPSF2, HNRNPC, PTPN1, ESYT1, TRIM22, HNRNPA2B1, CHMP4B, RBM4, ANP32E, PSMA7, RPL22, LYZ, PRDX5, HNRNPU, RNH1, RPL34, RAB8B, LIMCH1, OPA1, UBTF, MCM4, ZNF384, YWHAZ, EIF6, NUP214, RPS13, PGLS, GPI, PPP2R1A, ADAR, SEPTIN6, TIMM44, RHOG, FKBP5, PSMD2, CLIC1, SRRM1, CORO1A, COPS4, CMAS, ZW10, LRRC15, GTF2I, COPG1, ILF2, RPS12, NUP62, LONP1, BBS1, SNRPG, EDC4, TUBB, MYL6, PSMA2, PRPS1, ACADVL, PPP2CA, S100A11, UCHL5, NARS1, FLG2, EXOC4, P4HB, HSPA9, FABP5, SNRPE, KPNA3, SEH1L, NTPCR, GK, TPM1, THEMIS, DECR1, VAPA, DKC1, GRB2, SMAD9, YWHAH, CD2AP, NUBP2, RPS15, TMEM43, SLC25A12, MYH9, RPL4, RPS29, SPTBN2, LDHB, RAP1GDS1, ACADS, PCDH9, GPX4, TBP, TRPV3, RAE1, PSMC6, RPL8, THRAP3, PSMD3, PSMB3, PHGDH, DPM1, YARS1, CCT2, SFXN1, DOCK11, ANXA2, NPEPPS, CANX, RPL11, VDAC1, WDR82, IPO7, RGS19, PSMA4, TARDBP, TRADD, ATP6V1A, KGD4, THBS1, SF3B2, TAPBP, FLOT1, STK24, LRRC47, HLA-C, ACP1, TRIM56, RPS10, ARHGAP25, PSMD11, SF3B4, CAMK2D, NRBP1, ANXA6, ZC3H15, UVRAG, SLC25A11, RASA3, SARS2, A1BG, SNRNP40, APOBEC3G, LIME1, RPA2, RPS4X, SNRPD2, CYFIP2, CDSN, NSUN2, PPP6C, RNF213, MYO1B, RPS19, INPP5D, RPL32, ARL1, FBL, PCBP1, LIMD2, EML4, RAB10, AGK, TRPM4, MPHOSPH8, LRPPRC, CCT7, SFPQ, STOML2, PIP4K2A, S100A9, SIPA1, IARS1, DHX9, PLEKHA2, IDH3B, CD44, S100A4, PPP1CB, ATP6V1B2, PTPRB, PCBP2, RAB5C, USP7, CAPN1, RPS3A, HSPA8, CKAP5, PAICS, SSB, PRMT5, PDHA1, ARHGEF6, EIF3F, EHD1, AP1G2, TCP1, PSMD12, VIM, PSMD14, XRN1, CRIP1, CSTA, A2M, RPS16, CRKL, SSH1, TAP1, MYO1C, NDUFS1, PCMT1, HNRNPAB, AHCY, ALDOA, LIMA1, STRN, RIF1, CAMK4, CAPZA1, RAB14, H2AC20, WARS1, RPS3, LGALS1, PDCD4, WDR3, CAPZB, EIF2S1, MYO1D, FLG, HPRT1, PAFAH1B2, CCT3, NFKB1, MTMR1, PRDX6, PPP1R12A, RPL35, ADSL, ASAH1, CDKL3, TOP2B, NONO, TPP1, TPM4, IFI16, SAFB, PSMD8, THYN1, RPS24, TF, CREB1, OAS3, RPL37A, SH3KBP1, ALOX12B, ASPM, DDX5, GIMAP1, RPL27, RPSA, AKAP13, TBCA, RARS1, ROCK1, SRSF3, RUVBL1, BLMH, GSDMA, NUP160, MBNL1, SFXN3, DEF6, EIF4A3, DDX24, NSUN4, EXOC3, FNBP1, NUP35, PSMC2, PTPN22, IPO5, STK17B, LMAN1, XPOT, AKR1A1, AHCYL1, MYL6B, GCDH, PPP1CA, SSRP1, UNC13D, ACAT1, CASK, DSG1, HBD, RPL27A, UGGT1, SH3BP1, PDK3, HSPA5, IMPDH2, PGK1, SSR4, RPS20, NUP107, EPRS1, EFHD1, LGALS3, WASF2, PURA, GRN, TUBA1C, SF3B3, SNRPA1, HSPB1, GNAS, IDH3A, SIT1, PSMD13, CFL1, GPX1, RPS9, SMAP2, MCM2, TUBB6, CLTC, PPP1CC, UBA1, DOCK8, DDX18, SLC25A3, APOA1, SLC25A5, FASN, TSLIG3B, SNRNP200, TRIM25, KIF2A, PFKP, PKP1, SERPINB12, RPL7, PIK3CD, HSP90AA1, ZC3HAV1, BANF1, DYNLL1, MARK2, OSBPL8, EFR3A, UPF1, CARHSP1, TSLIG3A, CNN2, CCDC124, SUB1, H1-2, LRBA, PSIP1, NUP155, RPS11, ATP2A3, CDK11A, UBXN1, KRR1, BRCC3, DNAJA1, GATAD2A, STAT4, TEKT1, ABHD14B, NME1, HNRNPH3, LMO7, GAR1, COL1A1, MCM7, PSMC5, TXN, MCCC1, APRT, ARF4, RPS6KA3, FLOT2, MYO1F, RPL18A, TRIM28, CASP6, DPRX, TPI1, TSN, SAFB2, UMPS, BUB1B, S100A10, MAPK1, PTBP3, FLNB, VCP, EIF4A1, SURF4, CSRP1, STK39, ARF6, XRCC6, PSMD1, TWF1, RASAL3, RPS7, LRCH1, UBAP2L, ZAP70, SCRIB, ADD1, LANCL1, GBP2, PSPC1, MVP, MAT2B, LTF, TUBA1A, TFAM, TWF2, MX2, NAT10, CD59, H1-4, KPRP, TRAF3IP3, SERPINB4, RNMT, RPL18, EIF5A, NANS, RPL5, DDX17, DCAF7, HNRNPH2, PRKDC, PRKD2, MTDH, SHMT2, PRMT1, PAG1, UBA6, ARHGDIB, ALYREF, CD6, RPS14, DBN1, COL2A1, SBSN, PPP1R12C, NCKAP1L
Column: 41467_2022_28772_MOESM4_ESM.xlsx-Sheet1-Gene_Symbol
Caption: a Representative immunofluorescence probing ADAP**1**  Supplementary Data 1

Genes (438): CAMK2D, RPS11, IFI16, ELAVL1, PDCD4, DOCK10, SERPINB6, RPS28, RANGAP1, NPM1, SPTAN1, CREB1, DSTN, HDAC2, PAICS, RPL30, DIAPH1, PABPN1, TFCP2, TMOD2, MT-CO2, EIF4B, SYNM, INPP5D, RBBP4, PCMT1, CBFB, MVP, PPP1CA, PHGDH, ATAD3B, NACA, RANBP2, MTA2, PRKDC, CAPZB, NUP88, CAMK2G, HLA-A, PDLIM2, TUBA1B, XRN2, DOK2, MYL6B, UNC45A, CD48, MYO5A, PPP1R18, PRDX3, DBNL, NAP1L4, GNAI3, G6PD, RUVBL2, GRB2, TMEM50A, IKZF1, ACTG2, PRDX6, OAS3, TSLIG3B, EEF1G, PGK1, RPA1, SSH1, RPS4X, PDIA3, SLC25A6, BTRC, ACTB, PIK3CD, NUP107, SAMHD1, PSME2, GNB2, PPP1CB, CAPZA1, VPS37B, ZC3HAV1, HNRNPUL1, LSP1, LRRFIP1, CD2AP, GRAP2, CAND1, POTEJ, DDX17, STAT1, STK10, RPS12, MYH14, MYADM, AIP, PIK3R1, HLA-C, SLFN5, MX2, ZBTB10, TLN1, DDB1, ATP5MK, SH2D1A, CYRIB, DOCK11, TAP1, ARHGAP25, TUBB8, LUZP1, FLNC, SIPA1, CORO1A, TUBB, CCT2, OTUB1, GSN, UBAP2L, TRADD, YBX1, RPL9, ATP1A1, PSMB6, MTMR1, MX1, FAM120A, SEPTIN6, RPL24, GNB1, ADSL, PSMC5, AKAP13, HNRNPK, RALY, EIF5A, GLIPR2, RUNX1, EVL, GIMAP7, HSPH1, NUP155, PPP2R1A, LYZ, PLEC, FARSB, RPL18A, BAG2, TMPO, OSBPL8, DAPK3, APMAP, SLC22A10, LGALS8, RPS27L, TOP2B, LRCH4, RNH1, NUP54, RPS18, MYO1B, EFHD2, USP5, RPS8, DDX60, XRCC6, LASP1, HNRNPF, SELENOH, DLST, STIP1, IL16, CD6, MYO1E, SLC25A12, CPOX, BDH1, PAG1, NT5E, THEMIS, ADD1, NFATC2, NSUN2, TWF1, DCTN2, SYNCRIP, RPL5, LCP1, RPS20, S100A4, MATR3, RFTN1, TRIM22, LRRC47, LIMA1, CSRP1, EHD1, ENO1, PPP1R12C, FLOT1, GNAS, IKZF3, RPL31, LRCH3, ADAP1, CNBP, PPP1R12B, GNG2, ISG20, SETD1B, DHX9, PPP1R9B, LCN1, PARP14, TCP1, BCL11B, MYO1G, MCM7, ARHGEF1, PRR4, PTBP1, SDHA, GTF2I, NUCLEOLIN, EIF2AK2, LIME1, SKP1, TRAF1, HNRNPD, KPNB1, LGALS1, ATP5F1C, HNRNPM, CD44, MYH9, SERBP1, HSPA4, TPM4, CDKN2AIP, ZAP70, UBASH3A, EIF3CL, CNN2, NMRAL1, VASP, RNF213, SH3KBP1, ARPC5L, PTPRC, RPL3, FLNA, SLC25A5, PCNA, LCK, ACTR3, ARPC1B, HCLS1, RPL37A, ABLIM1, FLOT2, SYNE2, HNRNPR, MYO1C, CD4, ACTN1, KPNA3, NUP210, HNRNPU, RBMX, CRKL, FLII, HNRNPA2B1, MMP25, LDHB, CSK, SIT1, VTN, SDHB, RCC2, DOCK8, YWHAH, RPA2, MYO18A, GALK1, RPS16, HNRNPH3, FMNL1, OAS2, MYH11, HNRNPH2, MYL6, CCDC69, TAGLN2, STRN, EML4, NUP214, ARPC3, ADD3, INF2, MYH10, EIF2S3, RPL4, ALYREF, LMO7, TUBA4A, SEC13, VRK3, CCT6A, ILF3, RAE1, HSD17B10, HADHA, DDX1, RCSD1, TRIM28, FUBP1, PPP1R12A, CORO1C, POLDIP3, RO60, RBM18, CDC42, GIMAP1-GIMAP5, RGPD3, DCPS, XPO1, GAPDH, NCKAP1L, LPXN, PRKCQ, UGGT1, THYN1, CLTC, LTF, PABPC1, ACADVL, PLS1, SPTBN1, SPECC1L, VDAC3, PRRC2C, NUP43, SF3A3, RPS10, TSG101, HP1BP3, GATAD2A, LRRFIP2, EFHD1, SLC25A3, LRCH1, TPM3, MCM3, HMBOX1, TBCB, RPS3, ACTR2, SAFB, LIMD2, TUBB4B, SBF1, SVIL, RANBP1, SIRPG, TWF2, ACTN4, ILF2, STK4, ARHGAP9, FLNB, HADHB, DYNLL1, IKZF4, NDUFB4, PCBP2, HNRNPA1, DEF6, KIF2A, ATP6V1A, NECAP2, NUP205, SMCHD1, UBA1, ARPC2, ACTA1, PCBP1, SH3GL1, VIM, ARCN1, DDX3X, ELMO1, GNAI2, VAV1, HNRNPH1, CWF19L2, BUB3, RBPJ, UBXN1, BST2, SERPINB9, MGMT, DBN1, MACF1, RAB1A, CTPS1, CAPZA2, YWHAQ, TPI1, CD55, MCM5, TMOD3, SIPA1L1, RUNX3, VPS35, PSMC6, NUP93, YWHAB, HNRNPA3, ANKRD44, FARSA, ACTG1, NOSIP, MAP4, IQGAP1, PSME1, ARHGAP4, RPL14, RPLP1, GSR, RASA3, DGKA, SERPINB1, RASAL3, MYO1F, ANXA6, TES, RPS3A, DHX15, CAP1, PSMD8, MCCC1
Column: 41467_2022_28772_MOESM5_ESM.xlsx-1hr-Gene_Symbol
Caption: a Representative immunofluorescence probing ADAP1 localization in unstimulated and stimulated (4 h TCR/CD**2**)  Supplementary Data 2

Genes (881): ZMAT3, ACAP2, HNRNPU, RAP1A, MT-CO3, GPATCH4, SLC39A10, GFI1, MPHOSPH10, MTIF3, BIRC3, RGS19, TOMM40, RRP15, AGFG1, FOXP1, ZPR1, ZNF791, ANXA1, NCBP2, DKC1, KDM6B, CACYBP, ADH5, CCDC59, TFAM, TIMM8B, MRPL34, NAP1L4, ZNF593, NFKB1, SET, RPS6KA5, PRKCA, G3BP2, ACAA2, CRY1, CTPS1, STK17B, AIMP1, MRPL3, GADD45A, IGFBP2, SRSF6, HMGB2, ITGA4, HSP90AB1, TNFRSF9, SRA1, SMARCA2, PTRH2, EVI2B, HTATSF1, ODC1, VSIR, CLEC2D, CRBN, CD247, SEC61B, CDK2AP2, PSIP1, LAMTOR4, GNG5, ATRX, TTC3, BAZ1A, STAT3, ATF3, UTP6, RNF144A, CCR7, ATP1B3, SDCBP, UBE2F, VMP1, LCK, SYNRG, TBC1D4, NFATC1, TRIM56, IER3, CSRNP1, LTBP4, ADAM17, ZFP36L1, BICDL1, SEC61G, BHLHE40, SRP19, SIT1, SYNCRIP, SLAMF1, CEP57, TOMM22, RGCC, FDX1, CD2, MT-ND4, GIMAP4, STX11, KRCC1, IFNGR2, PHF3, SLIRP, RBBP8, AMD1, EEF1E1, UFM1, RPS11, PNPT1, MT-ND4L, DDX18, LRRC59, PHLDA1, RCAN3, IL21R, IL2, CSF2, TAF9, RRS1, BTN3A2, PRRC2C, TAP1, MAP2K3, GNPTAB, TNFAIP8, ZNF33A, WDR36, MRPL36, EIF4E, GCC2, CCM2, XCL1, PYCARD, HSPH1, CCL5, SNRPF, DDX21, IL4R, GPSM3, HAPLN3, IER5, MRPL4, NOP16, GTPBP4, DNTTIP2, TNFAIP3, PSMC4, TNF, SNRPB, ZNF217, EPRS1, PRDX1, CALM1, RPL22L1, CEBPG, ARID5B, WIPF1, BTG2, SAMHD1, NFAT5, LAT, NUCLEOLIN, ATXN2L, FAM13A, PRDM1, GADD45B, HSPA9, YBX3, SRSF3, ARL4C, DGKA, TXNRD1, DCTPP1, TNFSF10, GNA15, UQCRFS1, KPNA2, ETS1, SOCS1, CSF1, GABPB1, NR4A3, SERPINE2, TGFBR1, TSLIG3A, STARD4, FAM133B, CDKN1B, LIMD2, NARS1, RCSD1, IMP4, CAMK2D, AFTPH, VASP, BBC3, LDHA, MRFAP1L1, HMGB1, FOSL2, EMP3, CYTIP, PGAM1, ACTG1, LRRC8B, UBE2S, EIF6, CFLAR, DUSP5, PSMB3, PSAT1, PPIF, COPRS, PAICS, HNRNPF, RBM39, PDE7A, RHOG, PPTC7, ARID4A, IARS1, YWHAE, RPL36A, SIAH2, RIPOR2, CD37, POLR1G, RILPL2, ATP1B1, POLR1F, GBP2, NIPA2, PFDN2, PHF6, NR4A2, BAG1, NIPAL3, SSR2, REST, SPTBN1, PIM1, OTUD4, TGS1, DDX3X, POLR2L, STK17A, EIF3I, SQSTM1, IRF8, METRNL, SLC1A5, TGIF1, TARS1, TXLNG, CCDC71L, REL, BACH2, ACTB, YBX1, SNX9, TIMM13, UBALD2, GAR1, IDI1, BOD1L1, DBP, PUM3, NAMPT, DPH3, SERPINB9, HMGA1, GPR183, TUBA1C, GRPEL1, CD55, CD69, KLF6, CD52, NOSIP, HNRNPK, SAMD9, POLR2J3, CCT3, JUND, ST3GAL1, ATXN1, DDHD1, TANK, ICOS, SRM, EIF2S1, NR4A1, NPM1, SLC7A1, IFIT3, SAMSN1, TRMT112, LYST, SDC4, FUNDC2, CDK6, TNFSF12, PTEN, TNFSF14, ABCE1, SUSD3, EIF2S2, MDFIC, RBPJ, USP12, SELL, MRPS34, POLR2H, RSAD2, KRR1, CBLB, LRRC8C, TSR1, SPPL2A, CXCR4, SLC25A33, PKM, GLIPR1, SOCS3, TTF2, PRKD3, PELI1, RRP9, LBH, PDCD4, PSMA7, NHP2, BZW1, SAT1, TYMP, S100A4, SLC27A2, RNF213, UTP4, SRSF10, ARLN, IL7R, TRMT6, OGA, SLC16A1, SNRPG, ARF4, MRPS7, CKS2, INPP4B, KIAA0040, PHF20L1, TBX21, CISD3, PCM1, IFRD2, NFKBID, RNPS1, TLE5, ZNF101, GRAP2, NDFIP2, H3-3B, CD83, EVL, HSPA5, MAGOH, FLT3LG, PPP1R15A, LITAF, GRWD1, PPAN, JARID2, PAK1IP1, ZFP36L2, TIMM8A, NOL7, GSPT1, HAX1, GIMAP7, CBFB, SRSF5, DNAJA1, HSPA8, ITK, OXNAD1, SSBP1, CNN2, TUBB4B, FAS, RBM8A, UGP2, ARAP2, FASLG, NIFK, TFRC, RFLNB, TXNDC17, RPL13A, ARL6IP5, BCL2L1, GNAI2, TRAF3, BPTF, SNRPE, SNRPD1, HNRNPC, HIVEP3, IDH2, DNAJC2, IFITM1, SMAP1, TRIM38, MGAT4A, ACTR2, MYADM, S1PR4, NUCKS1, DDX39A, RNF145, SOS1, PTMA, PPA1, PRMT2, DDX5, BCL11B, NDUFAB1, RHEB, C1orf162, MAP3K8, BCL2A1, ABCF1, MYL12A, COX20, NFKBIZ, BCCIP, LEF1, EGR1, RAN, LYAR, HNRNPH3, ESF1, EIF4A3, ZNFX1, CBX6, APOL6, FABP5, MRPL14, GSTK1, LDHB, RASGRP1, RRP1, CHD4, TNRC6B, RPL7, SACS, IL18RAP, ISG20, NFKB2, CD44, SERTAD1, BCL2L11, GIMAP2, KLF13, HSPD1, CCND3, ERAP2, CD4, PFKP, NOP56, BLTP3B, ADD3, KMT2A, RPL41, EVI2A, SRGN, KDM5A, UBB, NKTR, CIAO2B, CYSLTR1, FYN, YWHAZ, CEBPZ, DYRK2, ENY2, MRPS12, RGS16, GJB6, RANBP1, NOL10, ASXL1, PNRC1, MT1E, HSP90B1, CD3G, WDR43, MRPL12, SLFN12L, OCIAD2, PPP1CA, SELPLG, SLA, GLRX, PRNP, MLLT3, AHR, DCAF13, NFKBIA, CREM, TAGAP, ZNRD2, ASNS, DENND2D, EMC6, SUB1, RSL24D1, TMEM204, IL16, EZR, CDV3, PRELID3B, LAPTM5, TNFRSF18, PLEKHO1, ILF2, LSP1, HNRNPA2B1, TIPE2, TASOR2, BCL2, PMM2, SEMA7A, ARHGDIB, MTHFD1L, ARHGAP45, MAT2A, AKNA, LMNA, CLIP1, GBP1, EPOP, ARHGAP30, ID3, RELB, TXN, VAMP5, NEDD9, CHCHD2, H1-3, TMEM70, JUN, ABCF2, EIF3A, TPM4, TBC1D10C, N4BP2L2, EIF1AX, NMD3, RPF2, MYC, ANXA11, NAA20, PTPRE, METAP2, ATM, PARK7, GNL3, CD40LG, SP100, TGFBR2, DOCK8, MBNL1, LARP4, GBP4, UBTF, ERP29, BUD31, BUD23, IL23A, NCF1, ARPC5, YPEL3, FAM217B, RBL2, PMAIP1, CYCS, UTP14A, RBMX, CMC2, FAM241A, ACAP1, NAA15, RCL1, PHF5A, RAB11FIP1, BRIX1, PRKACB, GK, DNAJA2, AAK1, UBA2, CCT6A, HNRNPAB, EGR2, NAF1, HIF1A, RRP7A, BTG1, MRPL32, PCMTD1, PTPRC, SKAP1, TIPARP, PJA2, CYFIP2, NOP10, GZMB, DIMT1, CCNL1, BZW2, IL2RA, RESF1, SELENOK, RAB8B, PKIA, CD109, SPAG9, RNF166, TRMT10C, PRMT1, NCOA3, NAB2, GPI, GPR155, DESI1, VAMP8, FGD3, DUSP2, GLS, SF3B6, F5, HSPE1, EIF1, SNU13, BTG3, SMC4, GIMAP1, HSP90AA1, RBM3, C1QBP, PSMA2, NXT1, INPP4A, YRDC, TAOK3, SOD1, TEX264, SLC7A5, SEH1L, PTPN22, TNFRSF4, IFITM2, CCND2, NDUFV2, GNL2, SGK1, ARF6, TIMM10, GOLGB1, IL2RG, CCT4, RSL1D1, RNF19A, TMA7, C1orf56, AK6, RPS21, ZNF706, IRF1, MT-CO1, EGR3, GYPC, POLR2K, CD27, PSMD12, GADD45G, RGS1, PTPN7, TGOLN2, AKAP9, CORO1B, MAD1L1, GLG1, TMEM208, PTPN4, HNRNPDL, PLAAT4, KLF10, FKBP2, ATG101, ZBTB38, PITPNB, SRSF7, ZC3H15, HMGCS1, G3BP1, EBNA1BP2, PRPS2, PIM3, DNAJB11, NDUFA12, CCT5, UBE2B, PURA, SPRY1, TNFSF8, EIF3J, ATP2B1, NME1, NINJ1, KLF2, EIF4G2, STRAP, MIF, BACH1, LRRFIP1, IRF4, RAB27A, PNO1, NKG7, ZNF652, ARHGEF3, SUN2, NCOA7, RIOK1, MRPL47, SLFN5, WDR74, CD82, YWHAQ, EIF4A1, RASSF5, HMOX2, KLF9, ID2, ELOC, TC2N, HIVEP2, CNTRL, NDUFAF8, PMPCA, SMC5, SMG1, ATF5, BIN1, CHD1, NFIL3, MYO1F, RIPK2, TOP1, NPTX1, PSMD13, MRTO4, EFHD2, PSMD8, MRPL20, ADGRE5, ALYREF, SERBP1, CST7, GPR171, CD200, RAD21, LNPEP, VIM, ZNF267, NIPA1, TNIP2, EIF5, RPS20, RPS10, BATF, SH2D2A, C16orf54, ETF1, PRELID1, NSD1, CCT2, FAM107B, SRFBP1, SORL1, FAM177A1, SELENOS, SLC3A2, TRAF4, NIP7, TRIM14, ADO, ARHGAP5, COX17, FYB1, SRPRB, SFPQ, UTP11, STK10, JUNB, MIS18BP1, EIF5B, CDC42EP3, SFXN1, USP14, IL18R1, TRIM69, ITM2B, EIF4A2, TXNIP, TESPA1, EEIG1, DENR, CALM2, MAPK1IP1L, NHERF1, SRSF2, MTHFD2, WARS1, MAK16, PDLIM2, IL2RB, GBP5, ITGAL, AMIGO2, SYNGR2, TSPAN14, TRAF1, JAK1, UCHL3, UBE2N, NOP58, ETS2, FRMD4B, CHSY1, BCAS2, NOLC1, TRAF3IP3, EMB, RETREG1, EVI5, NDUFAF4, DUSP4, CD274, IRF2BP2, CLDND1, PTPN6, TOMM5, EIF5A, FUBP1, DCUN1D5, LTA, RNF125, LTV1, NDFIP1, RRAD, HNRNPH1, THEMIS, TNFRSF1B, COX7A2, DUSP6, SBDS, RSBN1L, AGO2, PTGER4, POU2F2, SAR1B, POMP, BIN2, CHURC1, TMEM123, ABCD2, YES1
Column: 41467_2022_28772_MOESM6_ESM.xlsx-log2FC-Row_names
Caption: well known T cell activated genes (e.g., CD69, IL2) (Fig. 5c and Supplementary Data **3**)  Supplementary Data 3

Paper: PMC8888757 (part 1 of 2)
